Paper: PMC9762351
Source: Rummagene, which extracts columns of genes from supplementary tables. Genes are given as human symbols even where the study used another organism, and not in the table's order.

Column: can-22-0237_supplementary_table_s2_suppst2.xlsx-Table_S2-Unnamed_6
Caption: Click here for additional data file
Genes (126): A1BG A2M ABI2 AFM AHSG ALB AMBP ANG APOA1 APOA2 APOA4 APOB APOC2 APOC3 APOD APOH AZGP1 B2M C1QB C3 C4BPA C5 C6 CALD1 CALML5 CCL18 CCL5 CD5L CFB CFD CFH CFHR1 CFHR2 CFI CFP CLEC3B CLU CRISP3 CST3 CTSD DCD DEFB1 DSG1 DSP ECM1 F10 F12 F2 FABP5 FCN3 FGA FGB FGG FLG FN1 GC GRN GSN HBA1 HBB HP HPX HRG HRNR IGF1 IGF2 IGFBP2 IGFBP3 IGFBP4 IGFBP5 IGFBP6 ITIH1 ITIH2 ITIH4 KNG1 KRT1 KRT10 KRT14 KRT16 KRT17 KRT2 KRT5 KRT6A KRT77 KRT9 LASP1 LGALS7 LRG1 LYZ MEX3A MGP NRGN ORM1 ORM2 PDLIM1 PF4 PFN1 PLG PPBP PRG4 PRSS3 RARRES2 RBP4 RNASE1 RNASE4 S100A7 S100A8 S100A9 SAA1 SAA2 SAA4 SERPINA1 SERPINC1 SERPINF2 SFRP4 SH3BGRL3 SPP2 TF TLN1 TMSB4X TTR TUBA4A TUBB1 VPS13A VTN ZYX
